Gene lists read by software from the paper's tables and supplementary files (Rummagene). Names were converted to human gene symbols, whatever the organism studied; row order is not kept.

Genes (6): ABCA1 ADORA3 AXIN1 RAG1 SRY TTR
Column: pone.0141212.s008.docx-0-Locus
Caption: (AICc) using Treefinder v. March 2011 [24]. We included substitution models for each locus (**S2 Table**)  Models of nucleotide evolution.(DOCX)  Click here for additional data file

Genes (5): ABCA1 ADORA3 AXIN1 RAG1 TTR
Column: pone.0141212.s007.docx-0-Locus; pone.0141212.s009.docx-0-Gene
Caption: total yielding around 3400 bp of sequence information. Primers and conditions were partly modified (**S1 Table**)  Primer and PCR information of phylogenetic loci.(DOCX)  Click here for additional data file

Paper: PMC4641617
